Paper: PMC3877164
Source: Rummagene, which extracts columns of genes from supplementary tables. Genes are given as human symbols even where the study used another organism, and not in the table's order.

Column: v1.xml-Table_1-Ligand_Cytokine
Genes (11): IL10, IL9, IL2, IL27, IL6, IL15, IL7, IL13, IL22, EPO, IL4
